Paper: PMC9891837
Source: Rummagene, which extracts columns of genes from supplementary tables. Genes are given as human symbols even where the study used another organism, and not in the table's order.

Column: CDTP2023-5996144.nxml--Gene
Caption: RNF7, S100A12, and SORD, and 3 genes were downregulated, including ACO2, MT4, and WWOX (**Table 1**)  Ten of 199 CRGs were differentially expressed between CAD and normal samples, including 7 upregulated and 3 downregulated genesACO2F5MT4MTHFD2NLRP3PGDRNF7S100A12SORDWWOX
Genes (10): ACO2, F5, MT4, MTHFD2, NLRP3, PGD, RNF7, S100A12, SORD, WWOX
